Paper: PMC11348681
Gene lists read by software from the paper's tables and supplementary files (Rummagene). Names were converted to human gene symbols, whatever the organism studied; row order is not kept.

Column: v1.xml-Table_1-Gene_s
Genes (14): GBE1 ABCD1 GFAP CLCN2 GALC FA2H CYP27A1 DARS2 ALDH3A2 PLP1 TUBB4A CSF1R AARS2 GJC2

Column: v1.xml-Table_2-Gene_s
Genes (17): MAN2B1 GALT COL4A1 TREX1 NOTCH3 L2HGDH FMR1 GLB1 ATN1 GM2A MMUT ATP7B HTRA1 GLA MTHFR AGA PAH
